Gene lists read by software from the paper's tables and supplementary files (Rummagene). Names were converted to human gene symbols, whatever the organism studied; row order is not kept.

Genes (6): GAPDH, GTF2I, BLNK, CD19, BCL7B, SMARCA4
Column: Table_1.DOCX-1-Gene_Symbol
Caption: Supplementary Table **S1**  Click here for additional data file

Paper: PMC6131482
